Paper: PMC6677832
Source: Rummagene, which extracts columns of genes from supplementary tables. Genes are given as human symbols even where the study used another organism, and not in the table's order.

Column: 41467_2019_11447_MOESM8_ESM.xlsx-sheet_1-Unnamed_5
Caption: DLD-1 cells. The binding genes of C-myc were detected in DLD-1 cells (Supplementary Data **6**)  Supplementary Data 6
Genes (603): A1BG, ABHD14A, ABHD14A-ACY1, ABHD14B, ACAA1, ACADVL, ACP1, ACTB, ACTG1, ACY1, ADH1A, ADH1B, ADH1C, ADH4, AEBP1, AFMID, AFP, AGAP2, AGBL3, AGT, AGXT, AHCYL1, AHNAK, AHSG, ALB, ALDH4A1, ALDOB, ALKAL2, AMBP, ANG, ANGPTL3, ANXA9, APBB1, APCS, APH1A, APOA1, APOA2, APOA4, APOA5, APOC1, APOC2, APOC3, APOC4, APOE, APOF, APOH, AQP1, ARAP1, ARF1, ARG1, ARHGEF1, ARL14EPL, ARL6IP1, ARPC5, ARPC5L, ATF4, ATP5F1B, ATP6AP1, AZGP1, B2M, B3GAT3, B4GALT7, BAX, BEST1, BGN, BHMT, BRK1, BSG, BUD13, C11orf91, C19orf33, C19orf53, C1QA, C1QB, C1QC, C1S, C1orf115, C1orf35, C1orf54, C2, CA14, CALM1, CALM2, CALR, CALY, CAPNS1, CBR1, CBX3, CCDC163, CCN2, CD14, CD164, CD24, CD4, CD59, CD74, CD79A, CD81, CDH23, CEBPD, CEP95, CERS2, CES2, CES3, CFAP141, CFB, CFHR1, CFHR2, CFHR3, CFHR5, CFL1, CH25H, CHGA, CHGB, CHRDL2, CHRM4, CIAO2B, CIART, CIMIP4, CIRBP, CLDN1, CLPTM1, CLU, CNBP, COL1A1, COX4I1, COX7A1, CPSF1, CREG1, CRIP3, CRP, CSRP1, CST3, CST7, CTSA, CTSD, CXCL8, CYBRD1, CYP2E1, CYP4A11, DAGLB, DAPK3, DAZAP2, DCAF11, DCTPP1, DDX5, DDX55, DEFB1, DEPP1, DHDH, DHX38, DLG4, DNAAF2, DNAJB1, DPM3, DPPA5, DTWD2, DUSP1, DVL2, ECHS1, EEF1D, EEF1G, EEF2, EFEMP2, EFNA1, EFNA2, EIF1, EIF4A2, EIF4G2, ELF3, ELL3, EMC8, EML3, ENO1, ENO3, EPHX1, ERP29, ERRFI1, ETF1, FAM156A, FAM171A2, FAM174C, FAM50A, FANCD2OS, FARP2, FARSA, FBP2, FBXL18, FCER1G, FCMR, FETUB, FGA, FGB, FGG, FLOT1, FLT3LG, FOS, FSCN2, FSTL1, FTH1, FTL, FUOM, FXR2, FXYD4, FYB1, G6PC1, GABARAP, GADD45B, GADD45GIP1, GALK1, GAPDH, GATM, GC, GDI1, GIPC1, GJB1, GLUL, GNAI2, GNAS, GP1BA, GPR162, GPX1, GPX2, GPX3, GRAMD2A, GRHPR, GRINA, GRN, GSTA1, GSTP1, GTF3C5, H1-10, H3-3B, HAUS6, HAUS7, HCN2, HDGF, HINT1, HLA-A, HLA-B, HLA-C, HLA-DRA, HLA-E, HNRNPA2B1, HNRNPA3, HNRNPF, HNRNPK, HOOK2, HOXD1, HP, HPD, HPR, HPX, HRG, HSD17B13, HSP90AA1, HSP90AB1, HSPA5, HSPA8, HYPK, IDH1, IFFO1, IFI35, IFI6, IFITM1, IFITM10, IFITM2, IFITM3, IFITM5, IGF2, IGFBP1, IGFBP3, IGFBP4, IGLL5, IK, IL32, INSIG1, IQCN, ISG20L2, ISY1, ISY1-RAB43, ITGB1BP2, ITGB5, ITIH3, ITIH4, JUN, JUNB, JUND, KCTD12, KDELR3, KHDC3L, KLF6, KNG1, KRT18, KRT8, LAG3, LASP1NB, LDHA, LDHC, LDLRAD1, LGALS3, LGALS3BP, LMBR1L, LPCAT2, LRG1, LTAP1, LUM, LY6E, LYRM7, LYZ, MAB21L4, MAML1, MAT1A, MATN1, MATN2, MCL1, MCRIP1, MDC1, MDK, MED29, METTL25B, MGAT2, MGST1, MIEF1, MLEC, MLF2, MMACHC, MMP14, MORF4L2, MPC1L, MPST, MRFAP1, MRI1, MROH2A, MROH6, MRPL24, MRPL52, MRPL55, MSMO1, MUS81, MYD88, MYL12B, MYL6, MYL6B, NAPRT, NCOA4, NDRG2, NDUFA2, NELFE, NEURL2, NFE2L1, NFKBIE, NKIRAS1, NNMT, NONO, NR1I3, NRL, NUP210L, NUP54, OOEP, P3H3, P4HB, PAF1, PAOX, PARP10, PCBD1, PCK1, PCK2, PCNA, PCNP, PDE6C, PDK2, PEBP1, PERP, PFDN6, PFN1, PGRMC1, PHF23, PHLDA3, PIGR, PLA2G2A, PLEC, PLEKHG2, PLIN2, PLIN5, PLRG1, PLTP, PLXNA3, PNRC1, PODN, POLD2, POLDIP2, POLG2, POLR3A, POP1, PPIB, PPP1R27, PPP3CC, PRAP1, PRDX1, PRDX2, PRDX6, PRKAB2, PRKAG3, PRNP, PROC, PTGER1, PTGES3L, PTGES3L-AARSD1, PTMS, PTP4A1, QNG1, RAB8A, RAD23A, RASL10B, RASSF4, RBP4, RFC4, RGL1, RGL2, RHOB, RIDA, RMI1, RNASE13, RNASE4, RNASEH2A, RND2, RNF167, RNF169, RNF181, RNF223, RNF225, RNF24, ROM1, RPL13A, RPL15, RPL27, RPL29, RPL3, RPL35, RPL36AL, RPL4, RPL8, RPS11, RPS15A, RPS19, RPS19BP1, RPS24, RPS3, RPS4X, RPS5, RPS6, RRAD, RUNDC1, S100A11, S100A13, S100A14, S100A16, S100A3, S100A4, S100A5, S100A6, SAA1, SAA2, SAA2-SAA4, SAA4, SARAF, SARM1, SAT1, SAT2, SCD, SCG2, SDS, SEBOX, SELENOP, SEMA3B, SEPHS2, SERF2, SERINC4, SERPINA1, SERPINA10, SERPINA2, SERPINA3, SERPINA5, SERPINC1, SERPINF1, SERPINF2, SERPING1, SETD4, SGCA, SH3YL1, SHBG, SKIC2, SLC13A2, SLC22A7, SLC25A11, SLC25A47, SLC27A5, SLC35B2, SLC38A2, SLC38A3, SLC39A2, SLC39A4, SLC40A1, SLC50A1, SMCR8, SMOC1, SNAPC5, SNX22, SOD2, SPATA25, SPATC1, SPON2, SPP1, SQSTM1, SRPRB, SSR2, SST, ST14, STAT2, STPG4, STRIP1, SULT2A1, SYNGR2, TACSTD2, TAF9B, TAPBP, TAS1R2, TAT, TBL2, TDO2, TECR, TEDDM1, THOC5, TIGD5, TIMP1, TK1, TLE2, TLE5, TLL2, TM4SF1, TM4SF4, TMCO6, TMED2, TMED9, TMEM116, TMEM151B, TMEM176A, TMEM176B, TMEM230, TMSB10, TMSB4X, TMT1A, TNFSF14, TOMM40, TOMM40L, TOP3A, TPM3, TPPP2, TPT1, TRIM69, TRMT10C, TSC22D3, TSSC4, TST, TTR, TUBA1B, TUBB, TXNIP, TXNL4B, UBAP2L, UBB, UBC, UBD, UCN3, UGT1A1, UGT2B10, UNC119B, UNK, USP4, VAMP5, VAMP8, VAT1, VHL, VIM, VMA12, VPS28, VTN, WDR38, WDR46, XBP1, YEATS4, ZBTB22, ZFP36, ZNF34, ZNF497, ZNF517, ZNF584, ZNF837, ZPR1, ZSWIM1, ZSWIM4, ZWILCH

Column: 41467_2019_11447_MOESM7_ESM.xlsx-Top_15_proteins-Unnamed_2
Caption: protein and the heavy one comes from sense RNA’s pull-down. Consequently, 74 (H/L ratio >1.4**5**)  Supplementary Data 5
Genes (13): CLTC, GOLGA3, HSP90AA1, HSP90AB1, ILF2, ILF3, MATR3, MYH10, NPM1, SERBP1, SPTAN1, SPTBN1, TJP1

Column: 41467_2019_11447_MOESM7_ESM.xlsx-Total_Protein_ID-Gene_names
Caption: protein and the heavy one comes from sense RNA’s pull-down. Consequently, 74 (H/L ratio >1.4**5**)  Supplementary Data 5
Genes (2046): AAR2, AATF, ABCD3, ABCE1, ABCF1, ABCF2, ABI2, ABT1, ACACA, ACACB, ACAD9, ACADM, ACAT1, ACIN1, ACLY, ACTB, ACTG1, ACTL6A, ACTN1, ACTN4, ACTR2, ACTR3, ACTR5, ACTR6, ACTR8, ADAR, ADNP, AEBP2, AEN, AFF1, AFF4, AFG3L2, AGK, AGPAT5, AGTPBP1, AHCY, AHCYL1, AHCYL2, AHNAK, AHR, AHSA1, AIF1L, AIFM1, AIMP2, AKAP11, AKAP13, AKAP8, AKAP8L, AKAP9, ALDH18A1, ALDH1B1, ALDH3A1, ALDH3A2, ALDOA, ALG1, ALG2, ALKBH7, ALYREF, AMPD2, ANAPC1, ANAPC5, ANAPC7, ANKRD11, ANKRD17, ANKRD28, ANKRD52, ANKZF1, ANP32A, ANP32B, ANP32E, ANXA1, ANXA3, ANXA4, ANXA5, ANXA6, AP1B1, AP1G1, AP1M1, AP1M2, AP2A1, AP2A2, AP2B1, AP2M1, AP2S1, AP3B1, AP3D1, AP3M1, AP3M2, AP3S1, AP3S2, API5, APOBEC3B, APOBEC3F, AQR, ARCN1, ARGLU1, ARHGAP29, ARHGEF2, ARHGEF39, ARHGEF7, ARID1A, ARID2, ARID4B, ARK2N, ARL6IP4, ARMC6, ARMC8, ARPC1A, ARPC1B, ARPC2, ARPC3, ARPC4, ARPC5, ARPC5L, ASCC3, ASF1A, ASF1B, ASH2L, ASPH, ASXL2, ATAD2, ATAD3A, ATAD3B, ATF6, ATP1A1, ATP1B1, ATP2A2, ATP5F1A, ATP5F1B, ATP5F1C, ATP5MF, ATP5MG, ATP5MK, ATP5PB, ATP5PO, ATP6V1D, ATP6V1H, ATR, ATRX, ATXN10, AURKB, B3GALT6, B3GAT3, BACC1, BAG2, BAP1, BAZ1A, BAZ1B, BAZ2A, BCAS2, BCCIP, BCL7A, BCL7B, BCL7C, BCLAF1, BCR, BDH1, BICRA, BICRAL, BLM, BMI1, BMS1, BOD1L1, BOP1, BPTF, BRAT1, BRD1, BRD2, BRD3, BRD4, BRD7, BRD9, BRIX1, BRMS1, BRMS1L, BRPF1, BRPF3, BRWD1, BSG, BTF3, BTF3L4, BUD13, BUD31, BYSL, BZW1, BZW2, C12orf43, C1QBP, C1orf35, C2CD5, CAB39, CABIN1, CABLES1, CABLES2, CACTIN, CAD, CALR, CAND1, CAPN1, CAPN2, CAPZA1, CAPZA2, CAPZB, CARMIL2, CASC3, CAVIN1, CBX2, CBX3, CBX5, CCAR1, CCDC12, CCDC124, CCDC137, CCDC186, CCDC47, CCDC59, CCDC61, CCDC77, CCDC86, CCDC9, CCN1, CCNK, CCNL1, CCNL2, CCPG1, CCT2, CCT3, CCT4, CCT5, CCT6A, CCT7, CCT8, CD2BP2, CDC16, CDC23, CDC27, CDC37, CDC40, CDC42BPA, CDC42BPB, CDC45, CDC5L, CDC73, CDCA7, CDCA7L, CDCA8, CDK1, CDK11A, CDK11B, CDK12, CDK13, CDK5, CDK8, CDK9, CEBPZ, CEMIP, CENPB, CENPC, CENPI, CENPK, CENPL, CENPN, CENPO, CENPP, CENPQ, CENPU, CENPV, CEP131, CEP78, CERS2, CETN2, CETN3, CFAP20, CFDP1, CFL1, CHAF1A, CHAF1B, CHCHD3, CHD1, CHD2, CHD3, CHD4, CHD6, CHD7, CHD8, CHD9, CHEK1, CHERP, CHLSN, CHP1, CHRAC1, CHTOP, CIAO2B, CIP2A, CKAP4, CLASP1, CLASP2, CLIC1, CLIP1, CLIP2, CLK1, CLK2, CLK3, CLPX, CLTC, CLUH, CMAS, CMSS1, CMYA5, CNOT1, CNOT7, CNP, COG1, COG2, COG3, COIL, COL5A1, COL5A2, COMMD4, COPA, COPB1, COPB2, COPE, COPG1, COPG2, COPS2, COPS3, COQ8A, COQ8B, CORO1C, COX15, CPNE2, CPSF1, CPSF2, CPSF3, CPSF4, CPSF6, CPT1A, CPVL, CRNKL1, CRTAP, CS, CSE1L, CSNK2A2, CSNK2B, CTCF, CTDP1, CTNNB1, CTNND1, CTPS1, CTR9, CTTN, CUL2, CUL3, CUL4A, CUL4B, CWC15, CWC22, CWC25, CWC27, CWF19L2, CXXC1, CYC1, CYFIP1, CYP2S1, DAP3, DARS1, DAXX, DBN1, DCAF1, DCAF13, DCAF16, DCAF4, DCAF7, DCAF8, DDA1, DDB1, DDOST, DDRGK1, DDX1, DDX10, DDX17, DDX18, DDX20, DDX21, DDX23, DDX24, DDX27, DDX28, DDX31, DDX41, DDX46, DDX47, DDX49, DDX5, DDX50, DDX51, DDX52, DDX54, DDX55, DDX56, DECR2, DEK, DENND2D, DEPDC1B, DGAT1, DGKZ, DHCR24, DHCR7, DHRS7B, DHX15, DHX16, DHX29, DHX30, DHX35, DHX37, DHX8, DHX9, DIAPH1, DIMT1, DIP2A, DIP2B, DKC1, DMAP1, DNAAF10, DNAAF5, DNAJA1, DNAJA2, DNAJA3, DNAJB11, DNAJB12, DNAJB6, DNAJC10, DNAJC11, DNAJC13, DNAJC16, DNAJC21, DNAJC25, DNAJC9, DNTTIP1, DNTTIP2, DOCK5, DOCK9, DOT1L, DPF2, DPM1, DR1, DRAP1, DRC4, DRG1, DROSHA, DSG2, DSP, DUSP11, DYNC1H1, DYNC1I2, DYNC1LI1, DYNC1LI2, DYNLT1, E2F6, EAF1, EAPP, EARS2, EBNA1BP2, EBP, ECH1, ECHDC1, ECHS1, ECT2, EDC4, EED, EEF1A2, EEF1B2, EEF1D, EEF1E1, EEF1G, EEF2, EFCAB14, EFTUD2, EHMT1, EHMT2, EIF1AD, EIF2AK2, EIF2B1, EIF2B2, EIF2B3, EIF2B4, EIF2B5, EIF2S1, EIF2S2, EIF3A, EIF3B, EIF3D, EIF3E, EIF3F, EIF3G, EIF3H, EIF3I, EIF3K, EIF3L, EIF3M, EIF4A1, EIF4A2, EIF4A3, EIF4G1, EIF4G2, EIF5, EIF5B, EIF6, ELAVL1, ELL, ELOA, ELOB, ELP1, ELP3, EMD, EME1, ENDOD1, ENO1, EPB41, EPB41L1, EPB41L2, EPB41L4B, EPB41L5, EPRS1, ERAL1, ERCC3, ERCC5, ERCC6, ERGIC1, ERH, ERI1, ERLIN1, ERLIN2, ESF1, ESS2, ETF1, ETFA, EWSR1, EXOC1, EXOC2, EXOC3, EXOC4, EXOC5, EXOC6, EXOC7, EXOG, EXOSC4, EZH2, FAF2, FAM111A, FAM111B, FAM120A, FAM133B, FAM76B, FANCD2, FANCI, FAR1, FAR2, FARP1, FARP2, FARSA, FASN, FASTKD2, FASTKD4, FAT1, FAU, FBL, FBLL1, FBXL19, FBXL6, FBXO28, FCHO2, FDPS, FEM1B, FEN1, FGFBP1, FGFRL1, FIBP, FIP1L1, FLII, FLNA, FLNB, FLT1, FOXRED1, FRG1, FRYL, FSCN1, FTL, FTSJ3, FUCA2, FUS, FYTTD1, G3BP2, G6PD, GADD45GIP1, GANAB, GAPDH, GAPVD1, GAR1, GATAD1, GATAD2A, GATAD2B, GCAT, GCDH, GCFC2, GCN1, GDF15, GEMIN2, GEMIN4, GEMIN5, GEMIN6, GEMIN8, GID8, GINS3, GIT1, GLE1, GLRX3, GLS, GLYR1, GNAI2, GNAS, GNL1, GNL2, GNL3, GNL3L, GOLGA3, GPALPP1, GPAM, GPATCH1, GPATCH2, GPATCH4, GPATCH8, GPBP1L1, GPS1, GRWD1, GSPT1, GSPT2, GTF2B, GTF2E1, GTF2E2, GTF2F1, GTF2F2, GTF2H3, GTF2H4, GTF3A, GTF3C1, GTF3C2, GTF3C3, GTF3C4, GTF3C5, GTF3C6, GTPBP4, GULP1, GYG1, GYS1, GZF1, H1-0, H1-10, H1-2, H1-3, H1-4, H1-5, H1-6, H2AC21, H4C1, HACD3, HADHA, HADHB, HASPIN, HAT1, HAX1, HBA1, HBS1L, HCFC1, HDAC1, HDAC2, HDGFL2, HEATR1, HELLS, HERC2, HEXIM1, HEXIM2, HIRA, HIRIP3, HK2, HLA-A, HLA-C, HLTF, HMG20A, HMGA1, HMGB1, HMGB2, HMGXB4, HMMR, HNRNPA0, HNRNPA2B1, HNRNPC, HNRNPDL, HNRNPF, HNRNPH1, HNRNPH2, HNRNPK, HNRNPLL, HNRNPM, HNRNPR, HNRNPU, HNRNPUL1, HNRNPUL2, HP1BP3, HPRT1, HPSE, HSD17B12, HSP90AA1, HSP90B1, HSPA5, HSPA8, HSPA9, HSPB1, HSPD1, HSPH1, HTATSF1, HUWE1, HYOU1, IARS1, ICE1, IDH3B, IFRD2, IFT46, IFT56, IFT74, IFT81, IGF2BP2, IK, ILF2, ILF3, ILK, IMMT, IMP3, IMP4, INF2, ING1, ING2, ING4, ING5, INIP, INO80, INO80B, INO80C, INO80E, INPP5J, INTS11, INTS3, INTS4, INTS7, IPO11, IPO4, IPO5, IPO7, IPO9, IQCB1, IQGAP1, IQGAP2, IQGAP3, IRAG2, ISG20L2, ISOC1, ISY1, ITGAV, ITPKA, IWS1, JADE1, JADE2, JADE3, JAK1, JMJD6, JPH1, JUP, KANK1, KANK2, KANSL2, KANSL3, KAT5, KAT7, KBTBD6, KBTBD7, KCTD10, KDM1A, KDM3B, KDM5A, KEAP1, KIF21A, KIF23, KIF2A, KIF2C, KLHDC4, KNOP1, KPNA1, KPNA2, KPNA3, KPNA4, KPNB1, KRI1, KRR1, KRT18, KYAT3, L3MBTL2, LACTB, LAMA5, LAMC1, LARP1, LARP7, LARS1, LAS1L, LBR, LDHA, LDHB, LENG8, LEO1, LETMD1, LGALS3, LGALS3BP, LIMA1, LLPH, LMNA, LMNB1, LONP1, LPCAT1, LPCAT2, LPGAT1, LRP4, LRPPRC, LRRC59, LSG1, LTV1, LUC7L, LUC7L2, LUC7L3, LYAR, LZTS2, MACF1, MACROH2A1, MACROH2A2, MAD2L1, MADD, MAEA, MAGED2, MAGOH, MAGOHB, MAGT1, MAK16, MAN1B1, MAP1A, MAP4K4, MAP7D1, MAPRE2, MATR3, MAX, MBD2, MBD3, MBOAT7, MBTD1, MCCC1, MCCC2, MCM2, MCM3, MCM4, MCM5, MCM6, MCM7, MCRS1, MCU, MDN1, MEAF6, MECP2, MED1, MED10, MED11, MED12, MED13L, MED14, MED15, MED16, MED17, MED18, MED19, MED20, MED21, MED22, MED23, MED24, MED25, MED26, MED27, MED28, MED29, MED30, MED31, MED4, MED6, MED7, MED8, MED9, MEPCE, METTL13, METTL17, METTL8, MEX3D, MFAP1, MICAL3, MICU1, MIOS, MISP, MKI67, MKLN1, MLF2, MLLT1, MLLT3, MMS19, MNT, MOGS, MORF4L1, MORF4L2, MOV10, MPHOSPH10, MRPL1, MRPL11, MRPL12, MRPL13, MRPL15, MRPL16, MRPL17, MRPL18, MRPL19, MRPL20, MRPL21, MRPL22, MRPL23, MRPL24, MRPL27, MRPL28, MRPL3, MRPL37, MRPL38, MRPL39, MRPL4, MRPL40, MRPL41, MRPL42, MRPL43, MRPL44, MRPL45, MRPL46, MRPL47, MRPL48, MRPL49, MRPL50, MRPL9, MRPS11, MRPS14, MRPS15, MRPS16, MRPS17, MRPS18B, MRPS2, MRPS21, MRPS22, MRPS23, MRPS25, MRPS26, MRPS27, MRPS28, MRPS30, MRPS31, MRPS33, MRPS34, MRPS35, MRPS5, MRPS6, MRPS7, MRPS9, MRTO4, MSI2, MTA1, MTA2, MTA3, MTCH2, MTCL1, MTCL2, MTERF3, MTHFD1, MTHFR, MTMR1, MTMR2, MTOR, MTPAP, MTREX, MTX1, MUS81, MYBBP1A, MYCBP2, MYH10, MYH14, MYH9, MYL6, MYL6B, MYO10, MYO18A, MYO19, MYO1B, MYO1C, MYO1D, MYO5A, MYO5B, MYO5C, MYO9B, NAA15, NAA16, NAA35, NACA, NAF1, NAMPT, NAP1L1, NAP1L4, NAT10, NCAPD2, NCAPD3, NCAPG, NCAPG2, NCBP1, NCBP2, NCBP3, NCDN, NCKAP1, NCLN, NDUFA13, NDUFA6, NDUFA9, NDUFB10, NDUFS1, NDUFS2, NDUFS3, NDUFV1, NELFB, NELFCD, NEMF, NEURL4, NFIC, NFKBIL1, NFRKB, NFXL1, NGDN, NHP2, NHSL3, NIFK, NIP7, NIPBL, NIPSNAP1, NKAP, NKAPD1, NKRF, NKTR, NLE1, NMD3, NMNAT1, NMT2, NOA1, NOB1, NOC2L, NOC3L, NOC4L, NOL10, NOL11, NOL12, NOL6, NOL8, NOL9, NOLC1, NOM1, NONO, NOP10, NOP14, NOP16, NOP2, NOP53, NOP56, NOP58, NOP9, NOPCHAP1, NOS1AP, NOSTRIN, NPM1, NPM3, NQO1, NRDE2, NRF1, NSA2, NSD1, NSD2, NSMCE1, NSMCE2, NSMCE3, NSUN2, NSUN4, NSUN5, NTN1, NUAK2, NUBP2, NUCKS1, NUCLEOLIN, NUDT21, NUF2, NUFIP1, NUMA1, NUP107, NUP133, NUP155, NUP160, NUP188, NUP205, NUP37, NUP93, NVL, OAS3, OASL, OAT, OPA1, ORC1, ORC2, ORC3, ORC5, OSBPL3, OSBPL5, OSBPL7, OSBPL8, OXA1L, P4HB, PA2G4, PABPC1, PABPC4, PABPN1, PAF1, PAICS, PAK1IP1, PARD6B, PARL, PARP1, PATZ1, PAXBP1, PBRM1, PBXIP1, PC, PCBP1, PCBP2, PCCA, PCCB, PCGF3, PCGF5, PCID2, PCK2, PCM1, PCNA, PDCD10, PDCD11, PDCD2, PDCD6, PDCD6IP, PDCD7, PDIA3, PDIA5, PDIA6, PDS5A, PDS5B, PELO, PELP1, PES1, PEX3, PFDN2, PFKL, PFKM, PFKP, PFN1, PGAM5, PGD, PGM3, PHAX, PHB1, PHB2, PHC2, PHF10, PHF12, PHF14, PHF19, PHF20L1, PHF6, PHGDH, PHIP, PHLDA2, PHLPP1, PI4KA, PIH1D1, PIK3C2A, PINX1, PIP4K2A, PIP4K2B, PIP4K2C, PIP5K1A, PISD, PKM, PKN2, PKP2, PKP3, PLAA, PLCD3, PLEC, PLEK2, PLEKHG3, PLEKHG4, PLOD1, PLRG1, PNISR, PNN, PNO1, PNPLA6, POC1A, POGZ, POLD1, POLD2, POLD3, POLR1A, POLR1B, POLR1C, POLR1D, POLR1E, POLR1F, POLR1G, POLR2A, POLR2B, POLR2C, POLR2D, POLR2E, POLR2F, POLR2G, POLR2H, POLR2I, POLR2L, POLR3A, POLRMT, POP1, POP4, PPAN, PPFIA1, PPHLN1, PPIA, PPIB, PPIE, PPIG, PPIH, PPIL1, PPIL3, PPIL4, PPM1G, PPP1CA, PPP1CB, PPP1CC, PPP1R12A, PPP2R1A, PPP2R1B, PPP2R2A, PPP6C, PPP6R3, PQBP1, PRDM10, PRDX3, PRIM1, PRKDC, PRKRA, PRKRIP1, PRMT1, PRMT5, PRP4K, PRPF19, PRPF3, PRPF31, PRPF38A, PRPF38B, PRPF4, PRPF40A, PRPF40B, PRPF6, PRPF8, PRRC2C, PRSS23, PSIP1, PSMA1, PSMA4, PSMA5, PSMA6, PSMA7, PSMB5, PSMC1, PSMC2, PSMC3, PSMC4, PSMC5, PSMC6, PSMD1, PSMD11, PSMD12, PSMD13, PSMD14, PSMD2, PSMD3, PSMD5, PSMD6, PSMD7, PSMD8, PSME3, PSME3IP1, PTBP1, PTCD3, PTDSS1, PTGES3, PTPMT1, PTPN3, PUF60, PUM1, PUM3, PURA, PURB, PWP1, PWP2, PYCR1, QPCTL, QSER1, RABL6, RACGAP1, RACK1, RAD18, RAD23B, RAD54L2, RAE1, RAI1, RALBP1, RALY, RAN, RANBP1, RANBP10, RANBP2, RANBP9, RANGAP1, RAP1GDS1, RAPGEF6, RARS1, RBBP4, RBBP5, RBBP6, RBBP7, RBM12B, RBM17, RBM19, RBM22, RBM23, RBM25, RBM26, RBM28, RBM34, RBM39, RBM4, RBM4B, RBM8A, RBMX2, RCC2, RCL1, RCN2, RCOR1, RDX, REPIN1, RER1, RERE, REXO4, RFC1, RFC2, RFC3, RFC4, RFC5, RIC8A, RIF1, RING1, RIOK1, RIOX2, RLF, RMDN3, RMND5A, RMP64, RNF187, RNF2, RNF40, RNH1, RNPC3, RNPS1, RO60, RP9, RPA1, RPA2, RPA3, RPAP2, RPAP3, RPF1, RPF2, RPL10, RPL10A, RPL11, RPL12, RPL13, RPL14, RPL15, RPL17, RPL18, RPL18A, RPL19, RPL21, RPL22, RPL22L1, RPL23, RPL23A, RPL24, RPL26, RPL26L1, RPL27, RPL27A, RPL28, RPL29, RPL3, RPL30, RPL31, RPL32, RPL34, RPL35, RPL35A, RPL36, RPL38, RPL4, RPL5, RPL6, RPL7, RPL7A, RPL7L1, RPL8, RPL9, RPLP1, RPLP2, RPN1, RPN2, RPP30, RPP38, RPP40, RPS11, RPS12, RPS13, RPS14, RPS15, RPS15A, RPS16, RPS17, RPS18, RPS19, RPS2, RPS20, RPS21, RPS23, RPS24, RPS25, RPS27, RPS27L, RPS28, RPS3, RPS3A, RPS4X, RPS5, RPS6, RPS6KA1, RPS7, RPS8, RPS9, RPSA, RPTOR, RPUSD4, RRBP1, RRP1, RRP12, RRP15, RRP1B, RRP7A, RRP8, RRP9, RRS1, RSBN1, RSBN1L, RSF1, RSL1D1, RSL24D1, RSRC1, RSRC2, RSU1, RTCA, RTCB, RTF1, RTRAF, RUVBL1, RUVBL2, S100A13, S100A4, S100A9, SACK1D, SACK1H, SACM1L, SACS, SAFB2, SAMM50, SAP130, SAP30, SAP30BP, SAP30L, SART1, SART3, SBF1, SBNO1, SCAF11, SCAF4, SCAF8, SCFD1, SDAD1, SDCBP, SDF4, SEC13, SEC16A, SEC23A, SEC23B, SEC24A, SEC24B, SEC61A1, SEC62, SEC63, SEH1L, SEL1L3, SENP3, SERBP1, SERPINB1, SERPINH1, SETD1A, SETDB1, SF3A1, SF3A2, SF3A3, SF3B1, SF3B2, SF3B3, SF3B4, SF3B5, SF3B6, SFMBT1, SFN, SFSWAP, SFXN1, SFXN2, SFXN3, SFXN4, SGF29, SGO2, SGPL1, SH3BP4, SHQ1, SIN3A, SIN3B, SINHCAF, SIRT1, SIRT7, SKI, SKIC2, SKIC3, SKIC8, SKP1, SLBP, SLC16A1, SLC16A3, SLC25A1, SLC25A10, SLC25A11, SLC25A12, SLC25A13, SLC25A15, SLC25A17, SLC25A19, SLC25A24, SLC25A3, SLC25A4, SLC25A5, SLC25A6, SLC27A4, SLC2A1, SLC35B2, SLC3A2, SLC4A7, SLC7A5, SLIRP, SLK, SLTM, SLU7, SLX4, SLX9, SMARCA2, SMARCA4, SMARCA5, SMARCAD1, SMARCB1, SMARCC1, SMARCC2, SMARCD1, SMARCD2, SMARCD3, SMARCE1, SMC1A, SMC2, SMC3, SMC4, SMC5, SMG5, SMG6, SMG7, SMN1, SMU1, SMYD3, SNAPC1, SNAPC2, SNAPC3, SNAPC4, SNAPIN, SND1, SNIP1, SNRNP200, SNRNP25, SNRNP27, SNRNP35, SNRNP40, SNRNP48, SNRNP70, SNRPA, SNRPA1, SNRPB2, SNRPD1, SNRPD2, SNRPD3, SNRPE, SNRPF, SNU13, SNW1, SNX18, SNX33, SON, SP3, SPATA7, SPATS2, SPATS2L, SPECC1L, SPOUT1, SPTAN1, SPTBN1, SPTLC1, SPTY2D1, SQSTM1, SRBD1, SRCAP, SREK1, SRFBP1, SRP14, SRP54, SRP68, SRP72, SRP9, SRPK1, SRPK2, SRPRA, SRPRB, SRRM1, SRRM2, SRRT, SRSF1, SRSF10, SRSF11, SRSF2, SRSF3, SRSF4, SRSF5, SRSF6, SRSF7, SRSF8, SRSF9, SS18, SSB, SSBP1, SSR1, SSR4, SSRP1, SSX2IP, STAU1, STAU2, STK10, STK24, STRAP, STT3A, STT3B, STXBP2, SUB1, SUCLA2, SUCLG1, SUDS3, SUGP2, SULF2, SUN2, SUPT16H, SUPT20H, SUPT3H, SUPT4H1, SUPT5H, SUPT6H, SUPT7L, SURF4, SURF6, SUZ12, SYF2, SYNCRIP, SYNE2, TADA1, TADA2B, TADA3, TAF10, TAF12, TAF15, TAF1A, TAF1B, TAF1C, TAF1D, TAF2, TAF3, TAF4, TAF5, TAF5L, TAF6, TAF6L, TAF7, TAF8, TAF9B, TAOK1, TAOK2, TAOK3, TARDBP, TBC1D10B, TBC1D4, TBC1D7, TBC1D9B, TBCD, TBL1XR1, TBL2, TBL3, TCERG1, TCF20, TCOF1, TCP1, TECR, TEFM, TELO2, TENT4A, TENT4B, TERF1, TEX10, TEX2, TEX264, TFAM, TFB1M, TFB2M, TFG, TFIP11, TFPT, TGS1, THAP12, THAP3, THBS1, THOC1, THOC2, THOC3, THOC5, THOC6, THOC7, THRAP3, TIGD2, TIMELESS, TIMM13, TIMM44, TIMM50, TIMMDC1, TIPE1, TJP1, TJP2, TJP3, TKT, TM9SF3, TMA16, TMCC1, TMCO1, TMEM126A, TMEM201, TMEM33, TMEM43, TMEM70, TNFAIP1, TNPO1, TNPO3, TOE1, TONSL, TOP1, TOP2A, TOP2B, TOPORS, TOR4A, TPI1, TPM1, TPM3, TPM4, TRA2A, TRA2B, TRAM1, TRAP1, TRIM27, TRIM28, TRIM37, TRIM44, TRIP12, TRIP13, TRMT10A, TRMT10C, TRMT2A, TRRAP, TSC1, TSLIG3A, TSLIG3B, TSLIG3C, TSN, TSPYL1, TSR1, TSSC4, TTC27, TTF1, TTI1, TTI2, TTN, TUBA1C, TUBA4A, TUBAL3, TUBB, TUBB3, TUBB4A, TUBB4B, TUBB6, TUBGCP2, TUBGCP3, TUBGCP4, TUFM, TWF1, TWNK, TXLNA, TXLNG, U2AF1, U2AF2, U2SURP, UBAC2, UBE2H, UBE2O, UBE2S, UBE3C, UBN1, UBR4, UBR5, UBTF, UCHL5, UCK2, UFL1, UGGT1, UGGT2, UGT8, UMPS, UNC45A, UPF1, UPF2, UPF3B, UQCRC2, URB1, URB2, URI1, USO1, USP34, USP36, USP39, USP47, USP7, USP9X, UTP14A, UTP15, UTP18, UTP20, UTP23, UTP25, UTP3, UTP4, UTP6, UXS1, VAC14, VANGL1, VARS1, VCF1, VDAC1, VDAC2, VDAC3, VIL1, VIM, VIRMA, VMP1, VPS18, VPS26A, VPS26C, VPS33A, VPS35, VPS35L, VPS51, VPS72, VTN, WASF2, WASHC3, WASHC4, WASHC5, WBP11, WBP4, WDR1, WDR12, WDR18, WDR26, WDR3, WDR33, WDR36, WDR43, WDR44, WDR5, WDR70, WDR75, WDR76, WDR77, WDR82, WDR83, WRAP53, WRAP73, WTAP, XAB2, XPC, XPO1, XPO4, XPO5, XPO7, XPOT, XRCC5, XRCC6, YBX1, YBX2, YBX3, YEATS4, YIF1A, YME1L1, YTHDC1, YTHDC2, YTHDF2, YWHAB, YWHAE, YWHAG, YWHAH, YWHAQ, YWHAZ, YY1, ZBED5, ZBTB11, ZBTB24, ZBTB7A, ZC3H13, ZC3H18, ZC3H4, ZCCHC17, ZCCHC3, ZCCHC4, ZCCHC7, ZFC3H1, ZFP62, ZFP91, ZKSCAN8, ZMAT5, ZMYM1, ZMYM3, ZMYND8, ZNF100, ZNF101, ZNF106, ZNF136, ZNF16, ZNF253, ZNF276, ZNF316, ZNF326, ZNF430, ZNF444, ZNF451, ZNF460, ZNF48, ZNF480, ZNF483, ZNF485, ZNF512, ZNF552, ZNF564, ZNF57, ZNF574, ZNF592, ZNF593, ZNF622, ZNF629, ZNF638, ZNF668, ZNF672, ZNF687, ZNF689, ZNF724, ZNF768, ZNF770, ZNF771, ZNF92, ZRANB2, ZSCAN2, ZSWIM8, ZW10, ZXDC

Column: 41467_2019_11447_MOESM7_ESM.xlsx-Sense_RNA_specific-Gene_names
Caption: protein and the heavy one comes from sense RNA’s pull-down. Consequently, 74 (H/L ratio >1.4**5**)  Supplementary Data 5
Genes (70): AMPD2, ANP32B, API5, BUD31, CAPZA1, CAPZB, CCDC9, CCT8, CHP1, CHTOP, CLIC1, CLK1, CLTC, CORO1C, CPSF6, CPVL, CWC27, DHX9, DOCK5, DYNC1LI2, EEF1B2, EEF1G, FARSA, FASN, FGFBP1, FLNA, GIT1, GOLGA3, GRWD1, GSPT1, HNRNPUL2, HSP90AA1, HSP90AB1, HSP90B1, ILF2, ILF3, INF2, KIF21A, LARS1, LDHA, LDHB, MATR3, MTHFD1, MYH10, MYH9, NAMPT, NCDN, NPM1, NUF2, PAICS, PDIA6, PNN, POLR3A, PSMD12, PSME3, RBM22, RING1, RPL22, RPS23, RPS28, SERBP1, SERPINB1, SNW1, SPTAN1, SPTBN1, TJP1, TPM4, TRAP1, UGT8, UTP6

Column: 41467_2019_11447_MOESM7_ESM.xlsx-anti-sense_RNA_specific-Gene_names
Caption: protein and the heavy one comes from sense RNA’s pull-down. Consequently, 74 (H/L ratio >1.4**5**)  Supplementary Data 5
Genes (93): ACAD9, AHCY, ALKBH7, AP3M1, AP3S1, B3GAT3, CDC45, CIAO2B, COL5A1, COL5A2, COQ8A, DDX1, DDX17, DDX28, DDX47, DDX5, DECR2, DHX37, DNAJC16, EEF1A2, ERI1, EXOSC4, FBLL1, GADD45GIP1, GLYR1, H1-6, HADHB, HBS1L, HNRNPUL1, IFRD2, IRAG2, KANSL3, LRRC59, MAP1A, MRPL18, MRPL48, NCAPD3, NIFK, NOL8, NSMCE2, PDCD6IP, PES1, PHC2, PHF6, POLR1A, POLR1C, POLR1E, POLR1F, POLR1G, POLR2E, POLR2L, POP4, PSMD5, PURA, PURB, RFC3, RFC4, RFC5, RNH1, RPL7L1, RPP38, RPP40, RRBP1, RRP1, RRP12, RTCA, RTCB, RTRAF, S100A13, S100A9, SDCBP, SEC62, SEL1L3, SGPL1, SLX9, SNRPD3, SUPT20H, TADA2B, TAF5L, TFAM, THOC1, THOC6, TMA16, TSLIG3B, TUFM, UPF2, UTP14A, VIM, WDR18, WDR75, ZNF253, ZNF430, ZNF485
